Source: Rummagene, which extracts columns of genes from supplementary tables. Genes are given as human symbols even where the study used another organism, and not in the table's order.

Genes (9): CDH2, CGN, CLDN2, CLDN9, CTNNB1, DSG4, F11R, GJB1, TJP3
Column: main.nxml-Table_1-Environment_E_1

Paper: PMC12774769
